Gene lists read by software from the paper's tables and supplementary files (Rummagene). Names were converted to human gene symbols, whatever the organism studied; row order is not kept.

Genes (264): ABCC3, ABCG2, ADAM33, AIF1, ALDH1A1, ALOX15, AMBP, ANLN, ANXA3, APOB, APOBEC3B, APOBEC3G, APOE, AQP5, AR, ASPM, AURKB, AXL, BANK1, BATF2, BIRC5, BLM, BMP4, BRCA1, BRCA2, BST2, BTN1A1, BUB1, C3, CA4, CALCA, CALD1, CAPG, CASP10, CASP8, CAV1, CCL26, CCNA2, CCNB1, CD34, CD4, CD40, CD74, CD9, CDC20, CDC6, CDH1, CDH3, CDK2, CDT1, CEACAM1, CECR2, CENPA, CENPF, CENPH, CENPM, CENPW, CES1, CGAS, CHAF1A, CHEK1, CHP2, CLDN19, CLDN4, COL14A1, COL16A1, COL17A1, COL1A1, CR2, CTSH, CTSV, CXCL12, CXCL5, DDX60, DLGAP5, DNAH11, DNAH17, DOCK8, DPPA4, DSCC1, DSP, E2F7, E2F8, EBI3, ECT2, ELF3, EPHA1, ERBB2, ERCC6L, ESPL1, ESPN, F11R, F2RL1, FAM111A, FES, FEZF1, FHOD1, FIGNL2, FLNA, FOLR1, FOXA2, FOXL2, FOXO4, FXYD5, GATA6, GINS2, GINS3, GINS4, GJA1, GJB4, GLI1, GRHL2, GRHL3, H4C6, HAUS4, HCK, HELB, HEYL, HFE, HLA-DQB1, HLA-DRA, HLA-DRB1, HLA-DRB5, HLA-F, HSPA2, HSPG2, IER3, IFITM1, IFITM2, IGF2BP1, IGF2BP3, IL23A, IRF4, IRS4, ITGA2, JAML, KDF1, KIF11, KIF14, KIF20B, KIF4A, KIFC1, KLK13, KNL1, KNTC1, LIF, LRRC15, MAD2L1, MAPK15, MIS18A, MIS18BP1, MKI67, MMP14, MMP19, MRE11, MT1G, MUC4, MX2, MYD88, MYH11, MYH2, MYH9, MYLK, MYO1E, MYO1F, NCAPD2, NCAPG2, NFE2, NFKB2, NID2, NKX3-1, NLRP12, NODAL, NOS3, OCLN, P2RY2, PARPBP, PAWR, PCNA, PDCD1, PDE5A, PDPN, PF4, PF4V1, PHLDB2, PHOX2A, PIF1, PIK3CD, PKMYT1, PLAU, PLD2, PLK1, PLS1, PODXL, POLQ, PRDM1, PRKCH, PRKCQ, PRKD2, PRSS8, PSMB8, PTPN6, PTTG1, PYCARD, RAB13, RAD51, RAD54L, RARG, RARRES2, RASL11B, REST, RGN, RHOD, ROR2, RYR1, SCN5A, SDC4, SERPINB3, SERPINB4, SERPINE1, SERPINH1, SFRP1, SLC16A1, SLC7A7, SMO, SNAP23, SPC24, SPINT1, SPN, STC2, STXBP2, SYDE1, TBC1D10C, TBX6, TEAD2, TEK, TERF1, TERT, TGFBI, TGFBR3, TICRR, TIMELESS, TLR3, TNFRSF10A, TNFRSF8, TNFSF11, TNFSF13, TONSL, TPX2, TRIM71, TRPV4, TTK, TWIST2, UBE2C, UHRF1, USP28, USP43, USP44, UTF1, VCL, VWA2, WDR62, YBX3, ZC3HAV1
Column: mmc2.xlsx-Table_S1B-Unnamed_24

Genes (250): ABCC3, ADAM33, ADAMTS1, ADAMTS4, ADM2, AIF1, ALDH1A3, ALOX12, ALPL, ANPEP, ANXA11, ANXA3, APOB, APOBEC3C, APOBEC3F, APOE, AR, ATOH1, AUNIP, AURKB, AXL, BIRC5, BLM, BMP4, BRCA1, BRCA2, BST2, BTN1A1, BUB1, BUB1B, C3, CA9, CALCA, CARD11, CASP8, CAV1, CCN2, CCNB1, CCNB2, CCNE1, CD1D, CD300A, CD33, CD34, CD40, CD74, CD9, CDC20, CDH1, CDH3, CDH5, CDK1, CDK2, CDT1, CEACAM1, CENPF, CENPU, CENPW, CEP152, CGAS, CHAF1A, CHEK1, CLDN23, CLDN3, CLDN4, CLDN7, CNN2, COL16A1, COL17A1, COL1A2, COL27A1, COL6A6, CPNE9, CR2, CTSC, CTSH, CXCL12, CXCL6, CYP2S1, DNA2, DPP4, DSG2, E2F7, E2F8, ECT2, EPAS1, EPHB4, ERBB3, ERCC6L, ERG, EXO1, F11, F11R, F2RL1, FAM111A, FBXO43, FCGR2A, FES, FEZF1, FOXD1, FOXH1, FOXL2, FOXM1, FXYD5, FZD5, GAL, GINS2, GINS3, GINS4, GJA1, GJC1, GPSM3, GRHL2, GRHL3, HCK, HDAC1, HESX1, HEY2, HIPK4, HJURP, HLA-DPA1, HLA-DRA, HLA-DRB1, HLA-DRB5, HLA-G, HMGA2, HPSE, IGF2BP3, IL20RA, IL23A, ITGA5, ITGB4, KANK2, KIF11, KIFC1, KLK6, KNL1, KNTC1, KRT17, KRT19, LBP, MAD2L1, MAP7, MAPK15, MARVELD2, MARVELD3, MICA, MIS18A, MMP9, MRE11, MTHFD1, MYBL2, MYD88, MYH9, MYLK, MYO1E, MYO1F, NASP, NCAPD2, NFATC4, NFKB2, NKX3-1, NODAL, NOS3, NPY, NUF2, NUP37, OSMR, OVOL2, P2RY2, PAWR, PDCD1, PDE5A, PGR, PHOX2A, PLA2G2A, PLD2, PLEKHG6, PLK1, PLK4, PLS3, PLSCR1, PMAIP1, PODXL, PRDM1, PRKCQ, PRKD2, PSMB8, PSMB9, PTAFR, PTTG1, PYCARD, RAB13, RAD51, RAD54L, RARG, RHOD, RHOH, RUNX3, S100A10, SDC4, SERPINE1, SERPINH1, SFRP1, SFRP2, SGO2, SHC1, SIX4, SIX5, SLC5A8, SMC4, SMO, SNAI1, SNAP23, SPC24, SPN, ST14, STIL, SYK, TACC3, TBX3, TEK, TERF1, TGFBR2, TICRR, TLR2, TNFRSF10A, TNFRSF11A, TNFSF11, TNFSF13, TNFSF15, TNK1, TOP2A, TRIM14, TRIM38, TRIM6, TRIM71, TRPV4, UACA, UHRF1, USH1C, USP28, USP44, VCL, VWF, WDR62, XRCC2, YAP1, YBX3, ZFP42
Column: mmc2.xlsx-Table_S1B-Unnamed_25

Genes (252): ADAM33, ADAMTS1, ADAMTS14, ALOX15, ALPL, ANPEP, ANXA3, AOX1, APOBEC3C, APOE, AR, ASF1B, ASPM, ATOH1, AURKB, AXL, BIRC5, BLM, BMP4, BORA, BRCA2, BST2, BTN1A1, BUB1B, C1R, C3, CALCA, CARD11, CASP6, CASP8, CAV1, CCL26, CCN2, CCNA2, CCNB1, CD1C, CD1D, CD2AP, CD300A, CD34, CD4, CD40, CD74, CD79B, CDCA8, CDH1, CDH5, CDK1, CDK2, CEACAM1, CENPF, CENPU, CHAF1A, CHEK1, CHMP4C, CIP2A, CLDN19, CLDN23, CLDN3, CLDN4, CLDN7, CMKLR1, COL1A1, COL4A6, CPNE9, CR2, CRIPTO, CTSH, CTSV, CXCL1, CXCL12, CXCL5, CXCL6, DNA2, DOCK2, DPPA2, DSCC1, DSP, E2F7, EBI3, ECT2, EGLN3, EPAS1, ERBB2, ERCC6L, ERG, ESPL1, ESPN, ETS1, EZR, F11R, F2RL1, FBLN1, FGFR4, FHOD1, FIGNL2, FLT1, FOLR1, FOXA2, FOXL2, FREM1, FUOM, FXYD5, GINS2, GJA1, GMNN, GRHL2, GRHL3, H3C7, HDAC1, HELB, HFE, HJURP, HLA-DPB1, HLA-DRB1, HLA-DRB5, HMGA2, ICAM1, IDO1, IFITM1, IFITM2, IL20RA, IL23A, IL4R, IQGAP1, ITGB4, KANK2, KCNK5, KIF14, KIF20B, KLK10, KLK4, KLK6, KLK7, LAD1, LDLRAP1, LIF, LLGL2, LMOD2, LRRC15, LSR, M1AP, MAD2L1, MAPK15, MARVELD3, MIS18A, MIS18BP1, MMP14, MMP9, MUCL3, MYBL2, MYH11, MYH14, MYH9, MYLK, MYO1E, MYO1F, NANOG, NASP, NCAPD2, NCR1, NFATC4, NFE2, NFKB2, NHERF1, NID1, NKX3-1, NLRX1, NODAL, NOS3, NPY, NRK, NUF2, OIP5, ORC1, OSMR, OVOL2, P2RY2, PAWR, PCNA, PDCD1, PDE5A, PGR, PIEZO1, PKMYT1, PKP1, PLA2G2A, PLAU, PLD2, PLK1, PLK4, PMAIP1, PON3, PRDM1, PRKCQ, PROM1, PSMB9, PTAFR, PTGS1, PTPN6, PTTG1, PYCARD, RAB13, RAD51, RARRES2, RBPMS, RCC1, RCC2, RGN, RSPO1, RYR1, SDC4, SERPINB9, SERPINE1, SFN, SFRP1, SFRP2, SKA3, SNAP23, SPAG5, SPINT1, SPN, STXBP2, SYK, TBXT, TEAD2, TEAD4, TERF1, TESK2, TFPI2, TGFBR3, TIMELESS, TLR3, TNFRSF10A, TNFRSF10D, TNFRSF11A, TNFRSF12A, TNFSF11, TNFSF13, TPX2, TRIM71, TRIP10, TRPA1, TRPM1, TTK, UHRF1, USP28, VAV1, VCL, WNT16, YBX3, ZC3HAV1
Column: mmc2.xlsx-Table_S1B-Unnamed_26

Genes (237): A2ML1, ADAMTS14, ALDH1A1, AMBP, ANXA11, ANXA3, APOB, APOBEC3F, APOBEC3G, APOE, AR, ASF1B, ATAD2, ATOH1, ATP8B3, AURKA, AURKB, AXL, BLM, BMP4, BRCA1, BRCA2, BRIP1, BTN1A1, C3, CA9, CALCA, CALD1, CARD11, CASP8, CAV1, CCN2, CCNA2, CCNB1, CCNB2, CD1C, CD1D, CD34, CD4, CD40, CD74, CD79B, CDC42EP5, CDC6, CDK1, CEACAM1, CENPA, CENPF, CENPH, CENPI, CENPW, CEP55, CGAS, CHEK1, CHEK2, CHTF18, CKS1B, CLDN19, COL1A1, COL1A2, COL9A1, CRB3, CTHRC1, CTNNAL1, CTSH, CTSV, CXCL12, CXCL3, CXCL6, CYP11A1, CYP2A13, CYP4F2, DLGAP5, DNAH17, DOCK5, DPP4, DSG2, DSP, E2F1, E2F7, E2F8, ENO3, EPHB4, ERG, ESPL1, F2RL1, FCGR2A, FEZF1, FHOD1, FLNA, FLT1, FOLR1, FOXA2, FOXD1, FOXH1, FOXL2, FXYD5, FZD5, GAL, GJA5, GJC1, GPSM3, GRHL2, GRHL3, H3C7, HDAC1, HELB, HEY2, HFE, HLA-DQA1, HLA-DRB5, HPN, ICAM2, IER3, IFITM3, IL20RA, IL23A, IL4R, INPP5D, IRAK3, IRF8, IRS4, ITGB1BP2, KANK2, KDR, KIF14, KIF4A, KLF1, KLK5, KLK6, LAMC1, LBP, LCK, LRRC15, M1AP, MAD2L1, MAPK15, MARVELD2, MEI4, MIS18BP1, MMP14, MTHFD1, MYBL2, MYD88, MYH11, MYH9, MYL7, MYO1F, NASP, NCAPD2, NDC80, NFE2, NFKB2, NHERF1, NKX3-1, NMI, NODAL, NOS3, NPR1, NTS, NUF2, OAS3, OPTC, ORC1, OSMR, OTOG, OVOL1, OVOL2, P2RY2, PAWR, PDCD1, PDE5A, PDPN, PF4, PIF1, PIK3CD, PKP1, PLA2G2A, PLD2, PLK1, PLSCR1, POLD1, PRDM1, PRKCQ, PRKD2, PRSS8, PSMB8, PTAFR, PTPN6, PYCARD, RAB13, RAD51, RBPMS, RCC1, RECQL4, REST, RFWD3, RRAS, RUNX3, S100A4, SDC4, SERPINA5, SFRP1, SFRP2, SGO2, SLC1A5, SMC4, SPAG5, SPN, ST14, STC2, STIL, SYK, TACC3, TBX6, TEAD3, TEK, TGFBI, TIE1, TIMELESS, TJP2, TNFRSF10A, TNFRSF10C, TNFRSF11A, TNFSF11, TPX2, TRIM71, TRPV4, UACA, UHRF1, USH1C, VAMP8, VCL, WNT16, YBX3, ZC3H12A, ZFP42
Column: mmc2.xlsx-Table_S1B-Unnamed_27

Genes (248): ABRAXAS1, ADAMTS1, ALOX12, APOB, APOBEC3G, APOBEC3H, APOE, APRT, ATOH1, ATP2A3, AURKA, BIRC5, BLM, BMP4, BNC1, BST2, BTN1A1, BUB1, C1R, C3, CA4, CACNA1F, CALCA, CALD1, CAPG, CASP6, CAV1, CCN1, CCN2, CCNA2, CCNB1, CD1D, CD34, CD4, CD40, CD74, CDC20, CDC6, CDCA5, CDCA8, CDH1, CDH5, CDK1, CDK2, CEACAM1, CENPA, CENPF, CENPI, CENPM, CENPN, CENPU, CENPW, CFTR, CHEK1, CHEK2, CKMT2, CLDN10, CLDN19, CLDN3, COBL, COL16A1, COL18A1, COL1A2, COL6A5, COL9A3, CPZ, CRB3, CTHRC1, CTNNAL1, CTSC, CTSV, CXCL1, CXCL5, CXCL6, CYP11A1, CYP2B6, DNAH11, DNAH17, DOCK2, DPP4, DSG2, DSP, DTL, E2F7, EBI3, ECT2, EMP2, ESCO2, EZR, F2RL1, FANCA, FANCI, FCGR2A, FEZF1, FHOD1, FLNA, FLT1, FOLR1, FOXH1, FXYD5, GATA6, GNA14, GRHL3, GSAP, HASPIN, HAUS8, HDAC1, HEY2, HHEX, HJURP, HLA-DQB1, HMGA1, HMGA2, ICAM3, ICOSLG, IFITM1, IL23A, IL6, IQGAP3, KIF15, KIF23, KIF4A, KLK5, KLK6, KLK7, KLKB1, KNL1, KNTC1, KRT19, LAMC1, LMOD1, LRRC15, LYN, MAD2L1, MAP7, MAPK15, MARVELD2, MMP19, MMP9, MRE11, MUCL3, MYD88, MYH14, MYH9, MYL9, MYLK, MYO1F, MYOZ1, NASP, NDC80, NEK2, NFATC4, NFE2, NFKB2, NID2, NKX3-1, NODAL, NOS3, NPY, NUDT1, NUF2, NUP37, OPTC, ORC1, OVOL1, P2RY2, PAPLN, PAWR, PCNA, PCOLCE, PDE5A, PDE6G, PF4, PF4V1, PKMYT1, PLAU, PLD2, PLSCR1, PMAIP1, POLD1, POLE2, PRDM1, PRKCQ, PRKD2, PROM1, PSMB8, PSMB9, PTPN6, PTTG1, PYCARD, PYGM, PZP, RARG, REST, RFWD3, RHBDL2, RLN2, ROR2, S1PR5, SACK1D, SDC4, SFRP1, SFRP2, SIGIRR, SIX5, SLC26A8, SLC2A14, SLC5A8, SMC4, SNAI1, SNAP23, SOX15, SPC24, SPINT1, SPN, STC2, STIL, SYK, TACC3, TBX3, TBXA2R, TEK, TERF1, TERT, TGFBR3, TICRR, TJP2, TLR2, TMPRSS2, TNFAIP8, TNFRSF10A, TNFRSF10D, TNFRSF11A, TNFRSF8, TNFSF11, TPSG1, TPX2, TRIM25, TRIM6, TRPV4, TYMS, UBE2C, USH1G, VAMP8, WNT16, YAP1, YBX3, ZBTB7B
Column: mmc2.xlsx-Table_S1B-Unnamed_28

Genes (234): ALOX12, ALOX15, ANGPTL4, ANKRD1, ANLN, APOB, APOBEC3D, APOC1, APOE, AR, ASF1B, ATOH1, ATP8B1, AURKA, AURKB, AXL, BLM, BMP4, BRCA1, BST2, BTN1A1, C1R, C3, CA9, CALCA, CAPG, CARD11, CASP8, CAV1, CCL26, CCN2, CCNB1, CCNB2, CCNE1, CD1C, CD1D, CD300A, CD34, CD4, CD74, CD79B, CDC25C, CDC42EP5, CDC6, CDH1, CDH3, CDK1, CDK2, CEACAM1, CENPK, CEP55, CHEK1, CHMP4C, CIP2A, CKAP2L, CLDN23, CLDN6, CLEC7A, COL14A1, COL16A1, COL4A6, CRB3, CST1, CTHRC1, CXCL12, CXCL3, CXCL5, CXCR2, CYP11A1, CYP2F1, DLGAP5, DNMT3B, DOCK2, DOCK5, DPP4, DPPA3, DSG2, DSP, E2F7, EBI3, EPHA1, EPHB4, ERBB2, ERCC6L, F11R, FANCD2, FANCI, FBLN1, FEN1, FES, FEZF1, FHOD1, FLNA, FOLR1, FOXA2, FOXL2, FZD5, GAL, GJC1, GLI1, GPSM3, GRHL2, GRHL3, HEY2, HHEX, HJURP, HLA-DRA, HLA-DRB1, HMGA2, HPSE, ICAM4, ICOSLG, IER3, IKBKE, INPP5D, IQGAP3, IRF4, IRS4, KANK2, KIF11, KIF15, KLK10, LAMC2, LLGL2, LMOD1, LYN, MAP7, MARVELD2, MELK, MIS18BP1, MTHFD1, MX2, MYBL2, MYD88, MYH11, MYH2, MYH9, MYLK, MYO1E, MYO1F, NCAPD2, NCR1, NEK2, NFE2, NHERF1, NKX3-1, NMI, NODAL, NOS3, NPR1, NUP37, NUSAP1, OAS3, OCLN, OSMR, OVCH2, P2RY2, PAWR, PCSK9, PDE5A, PF4, PF4V1, PGR, PHOX2A, PKMYT1, PLAUR, PLK1, PLK4, POC1A, PODXL, POLE2, PRDM1, PRIM2, PRKCH, PRKCQ, PRKD2, PSMB9, PTAFR, PYCARD, PYGM, RARG, RCC1, RCC2, RECQL4, RFWD3, RGN, RHOD, RLN2, ROR2, RSPO1, SCN5A, SERPINA5, SERPINB3, SERPINB9, SERPINE1, SFRP1, SFRP2, SIX1, SKA1, SLC34A2, SMARCD2, SPINT1, SPN, ST14, STIL, STXBP2, SYK, TBXT, TCF15, TERF1, TGFBR3, TIMELESS, TLR2, TLR3, TMEM102, TNFRSF10C, TNFRSF10D, TNFRSF11A, TNFRSF8, TNFSF11, TONSL, TRIM38, TRIM6, TRIM71, TRPA1, TRPV4, TTK, UCP2, UHRF1, USP44, VAMP8, XRCC2, ZBTB7B, ZC3HAV1
Column: mmc2.xlsx-Table_S1B-Unnamed_29

Genes (233): A2ML1, ALX1, ANGPTL4, ANLN, ANXA11, APOB, APOBEC3F, APOE, ARHGEF19, ASF1B, ASPM, AURKB, AXL, BIRC5, BLM, BMP4, BRCA1, BRCA2, BRIP1, BUB1, BUB1B, C3, CA4, CACNA1F, CALCA, CALCR, CASP8, CAV1, CCN1, CCNB1, CCNB2, CCNE1, CD1D, CD300A, CD4, CD40, CD53, CD74, CDC20, CDC42EP5, CDC6, CDH1, CDK1, CDK2, CECR2, CENPA, CENPI, CENPN, CENPW, CHEK1, CHMP4C, CLDN11, CLDN7, CNN1, CNN2, COBL, COL17A1, COL18A1, COL6A5, COL9A1, CST6, CTSV, CXCL1, CXCL12, CYBA, CYP2J2, DEUP1, DNAH11, DNMT3B, DPP4, DSCC1, DSN1, EBI3, ECT2, EMP2, EPHB4, ERBB3, ETS1, F2RL1, FANCI, FCGR2A, FEZF1, FLNA, FLT3LG, FOLR1, FOXA2, FOXL2, FUOM, FZD5, GAL, GATA6, GINS1, GINS4, GJA1, GJC1, GRAMD2B, GRHL3, GTSE1, H3C7, HASPIN, HAUS8, HCLS1, HESX1, HLA-DRB1, HPSE, HSPA1A, HSPG2, ICAM1, ICOSLG, IFITM3, IKZF3, IL17RC, IL20RA, IL23A, IL6, IRF6, KANK2, KIF11, KIF14, KIF20B, KIF2C, KLKB1, KRT8, LBP, LCP1, LOXL2, MAPK15, MEI4, MICA, MIS18BP1, MUC4, MYD88, MYH11, MYH2, MYH9, MYL12A, MYL7, MYLK, NASP, NEK2, NFATC4, NHERF1, NKX3-1, NODAL, NOS3, NTS, NUF2, OCLN, OSMR, P2RY2, PAMR1, PAWR, PCNA, PCOLCE, PDCD1, PDE5A, PF4V1, PGR, PHLDB2, PIK3CD, PKMYT1, PLA2G3, PLK1, PLS1, PLSCR1, PODXL, POLQ, PRDM1, PRG2, PRKCQ, PRKD2, PRM1, PROK2, PTAFR, PZP, RAB42, RAD51, RCC2, RECQL4, RFWD3, RIPK4, RLN2, RMI2, ROR2, RREB1, S100A11, SERPINB3, SERPINB9, SERPINE1, SERPINH1, SFRP2, SHC1, SIX1, SIX5, SLC2A14, SLC4A11, SMO, SOX17, SPC24, SPINT1, SPN, ST14, STC2, STIL, SUSD2, SYCP1, SYK, SYNE4, TEAD2, TIMELESS, TJP3, TLR2, TLR3, TNFRSF10A, TNFRSF10C, TNFRSF10D, TNFRSF11A, TNFRSF8, TNFSF11, TNFSF13, TNK1, TOM1L1, TRIM25, TRPV4, UHRF1, USH1C, USP44, VAMP8, VILL, WNT16, ZBTB7B, ZC3HAV1, ZFP36
Column: mmc2.xlsx-Table_S1B-Unnamed_30

Genes (252): ABRAXAS1, ADAMTS4, ALPL, ANLN, ANPEP, APOBEC3B, APOBEC3F, APRT, AR, ARTN, ATOH1, AUNIP, AURKA, AURKB, AXL, BLM, BMP4, BORA, BRCA1, BRCA2, BST2, BUB1, BUB1B, C1RL, C3, CALCA, CASP6, CASP8, CAV1, CCN2, CCNB1, CCNE1, CD1D, CD34, CD4, CD70, CD74, CD9, CDC20, CDC25C, CDC6, CDH1, CDK1, CDK2, CDX4, CEACAM1, CENPI, CENPK, CENPN, CENPW, CGNL1, CHP2, CHTF18, CKMT2, CLCNKB, CLDN19, CLDN23, CNN1, CNN2, COBL, COL14A1, COL17A1, COL1A1, COL27A1, COL6A5, COL9A3, CR2, CTNNAL1, CTSH, CTSV, CXCL1, CXCL3, CXCR2, CYBA, CYP11A1, DHRS3, DNA2, DNAH11, DNMT3L, DPP4, DPPA2, DSG2, E2F7, EBI3, ECT2, EGLN3, EMP2, EPHA1, EPHB4, ERBB2, ESPL1, FANCA, FANCI, FBLN1, FEZF1, FGF4, FLNA, FLT1, FOLR1, FOXD1, FOXH1, FOXL2, FXYD5, GAL, GFAP, GJA1, GJA4, GJA5, GPSM3, GRHL2, H1-3, H3C7, HASPIN, HCLS1, HESX1, HFE, HJURP, HLA-DPA1, HLA-DRB5, HLA-G, HMGA2, HPN, ICAM1, IER3, IFITM2, IKZF3, IL18, IL20RA, IL23A, IL6, IQGAP1, ITGA2, KANK2, KDR, KIF11, KIF20B, KIF4A, KIFC1, KLK7, KNTC1, KRT19, LIF, LMOD2, LOXL2, LRRC15, LYN, MAP7, MICA, MYBL2, MYBPC2, MYH9, MYLK, MYO1E, MYOCD, NASP, NCAPD2, NCAPG2, NDC80, NFATC4, NFE2, NFKB2, NHERF1, NKX3-1, NLRP12, NODAL, NOS3, NPR1, NR1I2, NTS, NUSAP1, ORC1, OTOG, OVOL2, P2RY2, PAWR, PDCD1, PDE5A, PIF1, PIK3CD, PLA2G2A, PLAU, PLAUR, PLK1, PODXL, PRDM1, PRIM2, PRKCQ, PRKD2, PTAFR, PTPN6, PTTG1, PYCARD, PYGM, RAD51AP1, RCC1, RCC2, RGN, RHBDF2, RHBDL2, RHOD, RNF212, RREB1, RUNX3, SEMG1, SERPINE1, SH2D2A, SHC1, SIX1, SIX4, SIX5, SLC15A1, SLC34A2, SMAD6, SMC4, SOX17, SPINT1, SSH3, ST14, STC2, STIL, SYK, SYNE4, TBXA2R, TBXT, TGFBR2, TGFBR3, TGIF1, TIE1, TIMELESS, TJP3, TLR2, TLR3, TMBIM1, TNFRSF10A, TNFRSF10C, TNFRSF11A, TNFRSF12A, TNFSF11, TNK1, TRIM25, TRIM38, TRIP10, TRIP6, TTK, UBE2C, UHRF1, USH1C, VAMP8, WNT3A, XIRP2, YBX3, ZC3H12A
Column: mmc2.xlsx-Table_S1B-Unnamed_31

Genes (239): ABCG2, ADAMTS1, ANKRD1, ANXA3, APOBEC3F, APOBEC3H, AR, ASPM, ATOH1, AURKA, AURKB, AXL, B4GALT1, BIRC5, BLM, BMP4, BNC1, BRCA1, BRCA2, BST2, BUB1, C1RL, C3, CALCA, CARD11, CASP8, CAV1, CCNA2, CCNB1, CCNB2, CD1C, CD1D, CD40, CD74, CDC20, CDC25C, CDC6, CDH1, CDH3, CDH5, CDK2, CEACAM1, CECR2, CENPK, CFTR, CGNL1, CHEK1, CHMP4C, CLDN11, CLDN23, CLSPN, CMKLR1, CNN2, COL16A1, COL18A1, COL1A1, COL1A2, CR2, CTSH, CTSV, CXCL1, CXCL12, CXCL3, CXCL6, CYBA, CYP27A1, DNAH11, DNMT3B, DPP4, DSC2, DSN1, E2F1, E2F7, ECT2, EGLN3, EPHA1, EPHB4, ERBB2, ERBB3, ESPL1, ETS1, F13A1, FAM111A, FANCD2, FANCI, FBN2, FBXO43, FCGR2A, FLNA, FLT3LG, FOXA2, FOXH1, FREM1, FUOM, FXYD5, GINS1, GINS2, GJA5, GJB2, GRHL2, GRHL3, GTSE1, H1-5, HASPIN, HCK, HJURP, HLA-DMA, HLA-DPB1, HLA-DQA1, HLA-F, HLA-G, HSPA2, ICOSLG, ID1, IER3, IFITM2, IKBKE, IL20RA, IL23A, IL6, INPP5D, ITGA2, ITGA5, ITGB4, KANK2, KDR, KIF11, KIF23, KIFC1, KLK7, KNTC1, LBP, LIF, LMOD1, MAPK15, MARVELD2, MSC, MX2, MYBPC2, MYD88, MYH11, MYH2, MYH9, MYL12A, MYL7, MYO1E, MYO1F, NASP, NFATC4, NFE2, NHERF1, NKX3-1, NLRP12, NMI, NODAL, NUSAP1, ORC1, OVOL2, P2RY2, PARPBP, PAWR, PCSK9, PDCD1, PDE5A, PDLIM1, PF4, PHLDB2, PIK3CD, PLA2G2A, PLAG1, PLAU, PLD2, PLXND1, PODXL, POLD1, PRDM1, PRKCQ, PROM1, PSMB8, PTAFR, PTPN6, PTTG1, PYCARD, RAD51, RASL11B, RGN, RLN2, ROR2, RSPO1, S100A10, S1PR5, SACK1D, SERPINB9, SERPINE1, SFRP1, SFRP2, SHC1, SIX4, SLC7A2, SLC7A7, SMAD6, SMARCD2, SMO, SOX15, SPAG5, SPINT1, SPOCD1, ST14, STC2, STIL, SYCP1, SYK, TBC1D10C, TBXA2R, TBXT, TEAD2, TEK, TERF1, TGFBR3, TIMELESS, TK1, TLR2, TLR3, TMEM102, TNFAIP8, TNFRSF10A, TNFRSF10D, TNFRSF11A, TNFRSF8, TNFSF13, TONSL, TRIM15, TRIM25, TRIM6, TRIP6, TRPV4, USP44, VASP, WNT3A
Column: mmc2.xlsx-Table_S1B-Unnamed_32

Genes (243): A2ML1, ADAMTS1, ADM2, ANGPTL4, APELA, APOBEC3C, APOE, AR, ARHGEF19, ATP8B1, AUNIP, AXL, BIRC7, BLM, BMP4, BNC1, BORA, BRCA1, BRCA2, BST2, BUB1, BUB1B, C3, CA9, CALCA, CALCR, CARD11, CASP8, CAV1, CCN2, CCNA2, CCNB1, CCNE1, CD1C, CD1D, CD2AP, CD300A, CD34, CD4, CD40, CD53, CD74, CDC20, CDC25C, CDCA8, CDH1, CDH3, CDH5, CDK1, CDK2, CEACAM1, CECR2, CENPA, CENPF, CENPN, CENPU, CER1, CLDN10, CLDN19, CLDN4, CLSPN, CMKLR1, CNN1, COBL, COL14A1, COL17A1, COL1A1, COL4A6, CRIPTO, CSPG4, CTNNAL1, CTSV, CTSZ, CXCL12, CXCL3, CXCL5, DLGAP5, DNA2, DPEP3, DPP4, DPPA2, DSC2, DSCC1, DSG2, DTL, E2F1, E2F7, E2F8, EBI3, EMP2, ERBB2, ERCC6L, ERN2, ESPL1, EXO1, F11, F2RL1, FAM111A, FBLN1, FGF4, FGFBP1, FGFR4, FOLR1, FOXH1, FZD5, GFAP, GJA1, GJB2, GJB3, GLI1, GPSM3, GRHL2, GRHL3, GTSE1, H1-3, H3C7, HELLS, HESX1, HFE, HLA-DPA1, HLA-DQA1, HLA-DQB1, HLA-G, HMGA2, ICAM1, IER3, IKZF3, IL18, IL23A, IL4R, IL6, IQGAP1, IRF4, ITGA2, JAML, KDR, KIF11, KIFC1, KLK4, LAD1, LIF, LLGL2, MEI4, MIS18A, MLPH, MUC4, MYBL2, MYD88, MYH11, MYH2, MYH9, MYL9, MYLK, MYOZ1, NASP, NCAPD2, NDC80, NEK2, NFKB2, NHERF1, NLRP12, NLRP2, NODAL, NOS3, OAS3, OIP5, OSMR, OVOL1, OVOL2, P2RY2, PAPSS2, PAWR, PCSK9, PDE5A, PF4V1, PGR, PIEZO1, PIK3CD, PLAU, PLAUR, PLD2, PLK1, PLSCR1, PMAIP1, PODXL, POU5F1, PRKCQ, PROM1, PSMB8, PSMB9, PTAFR, PTGS1, PTPN6, PTTG1, RARRES2, RBPMS, RGN, SERPINA5, SERPINB9, SERPINE1, SFRP1, SFRP2, SGO2, SIPA1, SIX1, SIX4, SKA1, SLC15A1, SMO, SNAP23, SPINT1, SPN, ST14, STC2, STIL, STXBP2, TBXA2R, TERF1, TGFBI, TGFBR2, TGIF1, TK1, TLR3, TNFRSF10C, TNFRSF10D, TNFRSF11A, TNFSF11, TNFSF13, TNK1, TNNC2, TPX2, TRIM15, TRIM71, TRPV4, TTK, UBE2C, UNG, USP44, VASP, VCL, VIL1, YAP1, ZIC2
Column: mmc2.xlsx-Table_S1B-Unnamed_33

Genes (235): ADAMTS14, ADAMTS4, ADM2, ALX1, ANGPTL4, ANO1, APOBEC3C, ASF1B, ASPM, ATAD2, ATOH1, ATP8B3, AURKA, AURKB, AXL, B4GALT1, BANK1, BIRC7, BLM, BMP4, BNC1, BRCA1, BRCA2, BST2, BTN1A1, BUB1, BUB1B, C3, CALCA, CARD11, CASP6, CASP8, CCN2, CCNA2, CCNB1, CCNB2, CD1C, CD1D, CD300A, CD33, CD4, CD74, CD9, CDC25C, CDC42EP5, CDC6, CDCA8, CDH1, CDK2, CEACAM1, CENPF, CENPH, CENPK, CEP55, CFTR, CHEK1, CHMP4C, CHTF18, CIDEB, CLDN19, CLDN3, CLDN4, CLDN6, CLSPN, COBL, COL18A1, COL1A1, COL1A2, COL9A1, CSRP2, CST1, CTNNAL1, CTSF, CTSH, CTSZ, CXCL12, CYBA, DES, DNA2, DNMT3L, DOCK2, DPEP1, DSP, EBI3, EGLN3, EPAS1, EPCAM, EPHB4, ESPL1, ETS1, FBLN2, FERMT1, FEZF1, FGFBP1, FLNA, FOLR1, FOXL2, FOXM1, GJA1, GJA5, GJC3, GSDMD, GTSE1, H1-5, HFE, HHEX, HLA-DMA, HLA-DPB1, HLA-DQB1, HMGA2, HMGN5, HMSD, HTRA4, ICAM1, ID1, IDO1, IL18, IL23A, IL6, ILDR1, INPP5D, IQGAP1, IQGAP3, ITGA5, JAML, KIF20B, KIF23, KIFC1, KLK5, KLKB1, KNTC1, LAMC1, LBP, LITAF, LMOD1, LMOD2, LYN, MAD2L1, MAP7, MARVELD2, MARVELD3, MCM10, MNS1, MYBL2, MYH9, MYO1E, MYOZ1, NASP, NEK2, NFKB2, NHERF1, NKX3-1, NLRP10, NMI, NODAL, NOS3, NPR1, NRK, NUF2, OIP5, OVOL2, P2RY2, PAWR, PCNA, PDCD1, PF4, PIK3CD, PIK3R6, PKP3, PLAU, PLAUR, PLD2, PLS1, PLXND1, POLQ, POU5F1, PRDM1, PRDM14, PRKCQ, PRKD2, PROM1, PSMB9, PTAFR, PTPN6, PYCARD, RAD51, RARG, RCC1, RGN, RHBDF2, RHOD, ROR2, RUNX3, S100A10, SERPINE1, SFRP2, SGO2, SLC22A2, SLC34A2, SNAI1, SNAP23, SPAG5, SPINT1, SPN, ST14, STC2, STIL, SYCP1, SYK, SYNE4, TBXT, TEK, TERF1, TERT, TGIF1, TIMELESS, TLR2, TNFRSF10A, TNFRSF10C, TNFRSF10D, TNFRSF11A, TNFSF13, TNNC1, TRIM54, TRIM71, TRPV4, VAMP8, VASP, VAV1, VCL, VIL1, WNT16, WNT3A, ZIC2, ZIC5
Column: mmc2.xlsx-Table_S1B-Unnamed_34

Genes (236): AJUBA, ANGPTL4, ANLN, APOBEC3D, AR, ARHGEF5, ATOH1, ATP2A3, AURKA, AURKB, AXL, AZGP1, B4GALT1, BHMT, BMP4, BNC1, BRCA1, BRCA2, BST2, BTN1A1, BUB1, C1RL, C3, CALCA, CALCR, CAPG, CARD11, CASP10, CASP8, CCNB1, CCNE1, CD1C, CD1D, CD2AP, CD300A, CD33, CD34, CD4, CD40, CD74, CDC20, CDC42EP5, CDCA2, CDCA5, CDH1, CDH3, CDK1, CDK2, CEACAM1, CECR2, CENPF, CENPI, CENPN, CEP152, CES1, CHEK1, CHEK2, CLCNKB, CLDN11, CLDN7, CLSPN, COBL, COL1A1, COL9A3, CR2, CRLF1, CSPG4, CST6, CTHRC1, CXCR2, CYBA, DDB2, DLGAP5, DOCK2, DPP4, DSC2, E2F1, E2F7, ELL3, EPAS1, EPCAM, EPHB4, ERBB2, ESCO2, ESPL1, ETS1, EZR, F2RL1, FBLN1, FCGR2A, FEN1, FHOD1, FLT1, FLT3LG, FOLR1, FOXA3, FOXH1, FOXL2, FREM2, FZD5, GATA5, GATA6, GC, GJA1, GJC1, GLI1, GRHL2, H1-3, H3C7, HASPIN, HAUS4, HELLS, HEY2, HHEX, HLA-DPA1, HLA-DQA1, HLA-DRB1, HMGA1, HPN, ICOSLG, IL17RC, IL18, IL4R, IL6, INPP5D, IQGAP1, IQGAP3, IRF4, IRF8, ITGA2, KANK2, KCNK6, KIF14, KIF2C, KLK4, KNTC1, LITAF, LMOD1, LYN, MAD2L1, MARVELD2, MCM8, MND1, MUC5B, MX2, MYD88, MYH11, MYOCD, NASP, NCAPD2, NECTIN4, NEXN, NFKB2, NHERF1, NKX3-1, NLRP12, NLRX1, NODAL, NOS3, NPY, OIP5, ORC1, ORM2, P2RY2, PAPLN, PDCD1, PERP, PF4, PF4V1, PIK3CD, PIM2, PLA2G2A, PLA2G3, PLK1, PLS1, PLS3, PLSCR1, PLXND1, PODXL, POU5F1, PRDM1, PRKD2, PROM1, PRRX2, PRSS22, PSMB8, PTAFR, PTPN6, PTTG1, PZP, RAD51, RARG, RCC2, RECQL4, RGN, ROR2, RRAS, SALL4, SERPINE1, SHC1, SIT1, SIX4, SIX5, SKA3, SLCO4C1, SPN, ST14, STIL, SYK, TACSTD2, TBXT, TERF1, TESK2, TGFBR3, TK1, TLR2, TMC1, TMPRSS2, TNFAIP8, TNFRSF10A, TNFRSF10C, TNFRSF8, TNFSF13, TNFSF15, TNNT1, TOM1L1, TSPYL5, UGT3A1, UGT8, VAMP8, VASP, VRTN, WNT3A, YBX3, ZIC2, ZWINT
Column: mmc2.xlsx-Table_S1B-Unnamed_35

Genes (240): ABCG2, AIF1L, ALX1, ANGPTL4, ANLN, AP1M2, APOBEC3D, AR, ARPC1B, ATP8B1, AURKB, AXL, AZGP1, B4GALT1, BLM, BMP4, BRCA1, BRCA2, BRIP1, BST2, BTN1A1, BUB1, CALCA, CALD1, CAPN6, CASP6, CASP8, CAV1, CCL26, CCL28, CCN2, CCNA2, CD1D, CD34, CD4, CD40, CD74, CDC25C, CDC6, CDCA5, CDH3, CEACAM1, CECR2, CENPF, CENPH, CENPK, CENPM, CENPN, CFTR, CHEK2, CHRNA9, CLRN1, CLSPN, CNN1, COL14A1, COL16A1, CRB3, CTHRC1, CTSC, CTSV, CXCL1, CXCR2, CYBA, CYP11A1, DLGAP5, DOCK2, DPEP1, DPEP3, DPP4, DSCC1, DSG2, E2F1, E2F7, EMP2, EPCAM, ETS1, EXO1, F11, F2RL1, FA2H, FANCA, FLT3LG, FOXA3, FOXL2, FOXO1, FXYD5, GATA6, GDF3, GINS4, GIP, GNA14, GPC3, GPC4, GRHL2, GRHL3, H1-5, H3C7, HDAC1, HLA-DPA1, HLA-DPB1, HLA-DQB1, HLA-DRB5, HLA-G, HMGA1, HPN, HTR1D, ICOSLG, ID3, IER3, IKZF3, IL18, IL23A, IL6, IRF4, ITGA2, ITGB4, JAML, KDR, KIF11, KIF14, KIF23, KLK13, KNTC1, KYNU, LAMC2, LBP, LMOD1, LYN, MICA, MIS18A, MIS18BP1, MLKL, MYD88, MYH9, MYL12A, MYLK, NCAPD2, NCAPG, NEK2, NEK8, NFE2, NKX3-1, NLRX1, NMI, NODAL, NOS3, NPR1, NUP37, NUSAP1, OIP5, OPLAH, OPTC, ORC1, OVOL1, P2RY2, PAWR, PCNA, PDE5A, PF4, PF4V1, PGR, PHLDB2, PHOX2A, PKMYT1, PLAU, PLCB3, PLD2, PLXND1, PMAIP1, POU5F1, PPP1R1B, PRDM1, PRKCH, PRKCQ, PRKD2, PSMB8, PSMB9, PTAFR, PTTG1, RAD51, RCC1, RFWD3, RHOD, RIPK4, RNF212, ROR2, RRAS, RREB1, RUNX3, RYR1, S100A10, SDC4, SERPINE1, SETSIP, SFN, SIX1, SLC26A6, SLC2A14, SMO, SNAP23, SOX17, SPAG5, SPN, ST14, SYK, TBC1D10C, TBXT, TEK, TEX15, TGFBI, TGFBR2, TGFBR3, TGIF1, TIMELESS, TLR3, TMEM102, TNFAIP8, TNFRSF10A, TNFRSF11A, TNFRSF12A, TNNT2, TONSL, TOP2A, TRIP6, TRPV4, TTK, TTLL6, TYMS, UACA, UBE2C, UHRF1, VAMP8, VCL, VWF, WNT3A, YAP1, ZBTB7B, ZIC2, ZIC5, ZWINT
Column: mmc2.xlsx-Table_S1B-Unnamed_36

Genes (246): ABCG2, ADAMTS14, ADAMTS16, APOBEC3G, ARTN, ATOH1, ATP2C2, AURKA, AXL, AZGP1, B4GALT1, BLM, BMP4, BRCA1, BRCA2, BUB1, BUB1B, C1RL, C3, CA4, CALCA, CALCR, CAPG, CASP10, CASP8, CAV1, CCL26, CCL28, CCN1, CCNA2, CCNB1, CCNE1, CD1C, CD1D, CD34, CD4, CD40, CD53, CD74, CD9, CDC20, CDCA5, CDH1, CDH5, CDK1, CDK2, CEACAM1, CECR2, CENPF, CENPH, CENPK, CENPN, CENPW, CHAF1A, CHEK1, CLDN11, CLDN7, CMKLR1, CNN2, COBL, COL17A1, COL1A2, CRIPTO, CSRP2, CST1, CTSH, CTSV, CXCL3, CYBA, DES, DLGAP5, DPEP1, DPP4, DSP, E2F7, EBI3, ELL3, EPAS1, EPHA1, ESPL1, EZR, F11R, F2RL1, FANCD2, FANCI, FCGR2A, FLT1, FLT3LG, FOLR1, FOXL2, FXYD5, FZD5, GAL, GC, GDF3, GINS2, GJB2, GPSM3, H1-3, HAUS8, HCLS1, HDAC1, HEY2, HFE, HLA-DPA1, HLA-DPB1, HLA-DQA1, HLA-DRA, HLA-G, HMCN1, HMGA1, HPN, HSPG2, HTR7, HTRA4, ICAM1, ICOSLG, IER3, IL23A, IL6, ITGA1, ITGA2, ITPR3, JAML, KDR, KIF14, KIF2C, KIFC1, KLK5, KNL1, KYNU, LBP, LIF, LOXL2, MAP7, MLKL, MLPH, MND1, MTHFD1, MYBL2, MYH2, MYH9, MYO1E, NASP, NEXN, NFATC4, NFE2, NHERF1, NID1, NID2, NKX3-1, NLRP12, NLRX1, NODAL, NOS3, NPY, NR1I2, NUP37, OAS3, OVOL2, PAQR5, PARPBP, PAWR, PCNA, PDPN, PGR, PLA2G3, PLD2, PLK4, PLSCR1, PODXL, POLD1, PPP1R13L, PRDM1, PRDX1, PRKCQ, PRKD2, PROK2, PRSS21, PSMB8, PSMB9, PTAFR, PTER, PTGS1, PTPN6, PTTG1, RAB17, REST, RFWD3, RHOD, RUNX3, RYR1, S100A10, SALL4, SCNN1A, SCNN1B, SDC4, SEMG1, SERPINB1, SFRP1, SINHCAF, SIT1, SKA1, SLCO4C1, SMC4, SNAI1, SULT1A1, SYCP1, SYK, TERF1, TESK2, TEX15, TGFBR2, TGFBR3, TGIF1, TJP2, TLR2, TMC1, TNFRSF10D, TNFRSF11A, TNFRSF12A, TNFRSF8, TNFSF11, TNFSF13, TNK1, TOM1L1, TONSL, TOP2A, TP73, TRIM25, TRPA1, TSPYL5, UBE2C, UCP2, UNG, USH1G, VASP, VCL, WDR62, WNT3A, XRCC2, YAP1, ZBTB7B, ZC3HAV1, ZFP42, ZIC5
Column: mmc2.xlsx-Table_S1B-Unnamed_37

Genes (222): ACAA2, ADAMTS4, ALX1, ANGPTL4, AP1M2, APOBEC3B, APOBEC3G, ARHGEF16, ARHGEF19, ARTN, ASPM, AURKA, AXL, BANK1, BLM, BMP4, BRCA1, BST2, BUB1B, C1orf210, C3, CA4, CALCA, CALCR, CAPN6, CARD11, CASP10, CASP6, CASP8, CAV1, CCL26, CCN2, CCNB1, CCR8, CD1D, CD4, CD40, CD53, CD74, CD79B, CDC25C, CDH1, CDH3, CDK1, CDK2, CDT1, CDX4, CEACAM1, CENPF, CENPH, CENPK, CENPU, CLDN4, CLDN7, COL1A1, CRB3, CST6, CTSV, CXCL12, CXCL6, DDX39B, DES, DMRTA1, DNA2, DOCK2, DPP4, DSCC1, DYNAP, E2F8, EBI3, ECT2, EME1, EMP2, ETS1, EZR, F2RL1, FBLN1, FLNA, FLT1, FOXA2, FOXH1, FOXL2, FREM2, FZD5, GATA6, GJA1, GJC1, GPC3, GRHL3, H1-5, H3C7, HASPIN, HELLS, HFE, HJURP, HLA-DMA, HLA-DPB1, HLA-DQA1, HLA-DQB1, HLA-DRB1, ICAM1, ICOSLG, IER3, IL18, IL23A, IL4R, IL6, IRF4, ITGAM, JAML, KIF14, KIF20B, KIF2C, KLK8, KLKB1, LDLRAP1, MAP7, MAP7D3, MEI4, MLKL, MYH2, MYH9, MYOCD, NCAPG, NCAPG2, NCR1, NEK2, NEXN, NFATC4, NFKB2, NHERF1, NLRP12, NODAL, NOS3, NPR1, NR1I2, ORC1, OSMR, OVOL2, P2RY2, PAWR, PCLAF, PCSK9, PF4, PGR, PIM2, PKP1, PLAU, PLAUR, PLS1, PODXL, POLE2, POLQ, PRDM1, PRKD2, PRSS22, PSMB9, PTAFR, PTPN6, PTTG1, RARG, RCC1, RCC2, RHBDF1, ROR2, RUNX3, SALL4, SCNN1B, SDC4, SERPINA5, SERPINE1, SETSIP, SFRP1, SFRP2, SH2D2A, SIGIRR, SINHCAF, SLC7A7, SLCO4C1, SMC4, SMO, STC2, STIL, SUCLG2, SULT1C2, SYK, TBX3, TBXT, TCF15, TEAD4, TEK, TERF1, TESK2, TGFBR2, TGIF1, TIMELESS, TLR3, TNFRSF10C, TNFRSF10D, TNFRSF11A, TNFRSF8, TP73, TRIM15, TRIM54, TRIM6, TRIP6, TRPA1, TRPV4, TSPYL5, UBE2C, UCP2, USP44, VASP, VAV1, VCL, VIL1, VILL, VWF, WNT3A, YAP1, ZBTB7B, ZIC2
Column: mmc2.xlsx-Table_S1B-Unnamed_38

Genes (235): ABRAXAS1, ACAA2, ADAMTS1, ADAMTS16, ALX1, ANLN, ARHGEF5, ARTN, AURKA, BIRC7, BLM, BMP4, BRCA1, BRCA2, BRIP1, BST2, BTNL8, C3, CA9, CALCA, CAPG, CASP10, CASP8, CAV1, CCL26, CCN2, CCNB1, CCNB2, CCNE1, CD300A, CD33, CD34, CD4, CD40, CD53, CD74, CD79B, CDC25C, CDC42EP5, CDH1, CDH5, CDK2, CEACAM1, CECR2, CENPF, CENPU, CER1, CHEK1, CHTF18, CLDN7, CMKLR1, CNMD, CNN2, CRB3, CSPG4, CTSZ, CXCL12, CXCL5, CXCR2, CYBA, DDX39B, DOCK2, DPP4, DSC2, DSN1, E2F7, EBI3, ECT2, EMILIN2, EPHA1, EPHB4, ETS1, EXO1, EZR, F11R, F2RL1, FCGR2A, FGF19, FOLR1, FOXD1, FOXH1, FOXL2, GINS1, GJA5, GJB2, GPR143, GSTM1, H3C7, HELLS, HERC5, HEY2, HFE, HLA-DMA, HLA-DPA1, HLA-DQA1, HLA-DQB1, HLA-DRA, HLA-DRB5, HMGA2, ICAM1, ICOSLG, IDO1, IL18, IL6, INPP5D, IQGAP1, IRF6, IRF8, ITGA1, ITGA2, JAML, KIF14, KIF20B, KIF2C, KLK7, KNL1, KRT8, LAMC1, LCK, LITAF, LRRC15, MARVELD3, MCM10, MEI4, MGME1, MIS18BP1, MLKL, MTHFD1, MYH11, MYH14, MYH9, MYLK, NAALADL1, NASP, NCAPG, NFATC4, NFKB2, NHERF1, NKX3-1, NODAL, NR1I2, NUF2, OIP5, ORC1, OVOL2, P2RY2, PAPSS2, PAWR, PCNA, PDCD1, PDPN, PF4, PF4V1, PHACTR2, PIK3CD, PIMREG, PKMYT1, PLK1, PLSCR1, PRDM1, PRDM14, PRKCQ, PRKD2, PROM1, PTAFR, PTBP1, PTK6, PTPN6, RAD51, RARG, RARRES2, RFWD3, RGN, RHOD, RMI2, RNF212, ROR1, ROR2, RUNX3, RYR1, SCN5A, SCNN1G, SDC4, SERPINA5, SERPINB3, SERPINB9, SERPINH1, SETSIP, SFRP1, SFRP2, SGO2, SH2D2A, SIX1, SIX4, SKA3, SLC7A8, SNAI1, SPN, SSH3, ST14, SUSD2, SYK, SYNE4, TACC3, TBXA2R, TEAD3, TEK, TERF1, TGFBR2, TIMELESS, TJP2, TMEM102, TNFRSF10A, TNFRSF10C, TNFRSF10D, TNFRSF11A, TOM1L1, TONSL, TOP2A, TPSD1, TRIM15, TRIM6, TRPA1, TRPV4, TSPYL5, TTK, TTLL6, USH1G, USP44, VASP, VWF, ZIC2, ZIC3, ZIC5, ZWINT
Column: mmc2.xlsx-Table_S1B-Unnamed_39

Paper: PMC5236011 (part 9 of 14)
